Paper: PMC4482624
Source: Rummagene, which extracts columns of genes from supplementary tables. Genes are given as human symbols even where the study used another organism, and not in the table's order.

Column: pone.0131627.s004.xlsx-EMT-Target_genes
Caption: comparison results of the ensemble method that includes ProMise, GenMiR++ and other methods in **S4 File**  Comparison between ensemble methods and part of confirmed miRNA-mRNA interactions by the ensemble method (Pearson+IDA+Lasso) and three individual methods (Pearson, IDA and Lasso) in EMT, MCC and BR51 datasets.Pearson+IDA+Lasso finds complementary results.(XLSX)  Click here for additional data file
Genes (21): CDH1, DLC1, ETS1, EZR, FBN1, GCH1, KLF5, MAP7D1, MKNK2, MYBL1, NCOA3, NR3C1, PARD6B, RHOD, SNAI2, SOAT1, SYNGR2, TWIST1, VAMP8, ZEB1, ZEB2

Column: pone.0131627.s004.xlsx-MCC-Target_genes
Genes (94): A2M, AGRN, ARCN1, ARGLU1, ATP5F1A, BTBD3, CA12, CAT, CCNG1, CCPG1, CDKN2A, CLP1, CXCL12, DCPH1, DDX5, DIAPH2, DICER1, DPAGT1, DYRK2, E2F1, EGLN3, EIF2S3, EWSR1, EXOC5, FADS1, FBXW11, FERMT2, FOXJ3, FOXO3, G3BP1, GABARAPL2, GLI3, GMPR2, GRIA2, H3-3B, HES1, HNRNPH1, HPN, IGF1R, KLF12, KLF13, LAMTOR5, LPL, MAP3K20, MBNL1, MCM2, MEGF9, MKNK2, MLXIP, MRPL17, MYBL2, MYLIP, MYLK, NDUFAF1, NNMT, NOL3, OSBPL8, PAX6, PEX26, PLK2, PLPP3, PRAF2, PRKAR2A, RAB14, RBMS3, REEP5, REST, RHOBTB3, RPS6KA5, RRP1B, RTCA, SAC3D1, SH3BP2, SLC38A2, SLC7A11, SNX5, SOX4, SPAG9, SPARCL1, SUDS3, TCERG1, TENT5A, TENT5C, TES, TEX10, TMEM245, TMT1A, TNS1, TPM1, TUBB3, TUSC2, UBE2H, UFL1, ZNF384

Column: pone.0131627.s004.xlsx-BR51-Target_genes
Genes (84): ACSL4, ADM, ADORA2B, AK2, AKR1B1, ANPEP, ANXA1, BDNF, CA12, CAPG, CAVIN3, CD44, CDH2, CEBPA, CEP170, CGN, CISH, CORO1C, CPNE8, CSF1, CUL4B, EGFR, EPHA2, ERBB3, ESR1, ESRP2, ETS1, FAS, FERMT1, FGF2, FOSL1, FSCN1, GGCT, GLIPR1, GNPNAT1, GPR160, HMGA1, ID2, IGF2BP3, IGFBP3, IGFBP6, IKBIP, IL6, IRF1, ITGAV, LIF, LY6K, MET, NEBL, NPC1, NRP1, NT5E, PDCD4, PDLIM7, PEX7, PICALM, PIK3CD, PMAIP1, PNMA2, PPM1H, PPP2R1B, PSAT1, QSOX2, RAB34, RASAL2, RBMS3, RECK, RUNX2, SCAMP1, SERPINE2, SIDT1, SMARCA1, SMARCD2, SMOX, SOAT1, TGFB1, TGFBI, TGFBR2, TIMP2, TMED2, TPM2, VCL, VIM, WFS1

Column: pone.0131627.s006.xlsx-EMT-mRNAs
Caption: white nodes are novel target genes. Details of the highly-confident novel interactions are in **S6 File**  Highly-confident novel miRNA-mRNA interactions in the EMT, MCC and BR51 datasets.(XLSX)  Click here for additional data file
Genes (37): ADD3, CALU, COBL, CTNND1, CXADR, DSG2, DUSP7, ESRP1, EXPH5, EZR, FN1, FRMD6, GALNT2, GJC1, GLS, GNB4, HEG1, LRATD2, MSN, MYBL1, MYLK, MYO5B, NR3C1, OSTM1, PRKACB, QKI, RASSF8, RBM47, RFTN1, RHPN2, SCHIP1, SLC20A1, SLC29A2, TCF4, TCF7L2, TPD52, WIPF1

Column: pone.0131627.s006.xlsx-MCC-mRNAs
Genes (85): AFTPH, AKAP1, ANTXR2, ARL1, BCAT1, BCL7A, CALM1, CCNE2, CCNY, CDK13, CSNK1G1, DDA1, DLC1, DUSP1, EIF4EBP2, EIF4G2, EPS15, ERBIN, EXOC5, FKBP5, FNIP2, FOXO3, FRYL, G3BP2, GAB1, GATM, H2AZ2, HES1, HIPK2, HSP90B1, IGF1, INSR, KEL, LIFR, MAP3K20, MRTFB, MTMR9, NEDD4L, NFATC2IP, NFIA, NFIB, NIPSNAP2, NR2F2, OSBP, PAFAH1B1, PCGF5, PCMTD1, PDPK1, PITPNB, PLXNC1, PPP1R12A, PTAR1, RAB11FIP4, RAMAC, RAP2B, RCN1, RERE, RORA, SEC31B, SERBP1, SESN3, SGK1, SHROOM3, SKI, SRGAP2, STX17, SUCLG2, SUDS3, SYNM, SYNPO2, TACC1, TES, TGFBR2, TGFBR3, TIA1, TIMP3, TMEM47, TRIM2, TSPYL4, UBE2G1, UQCRB, ZBTB44, ZBTB5, ZDHHC3, ZNF148

Column: pone.0131627.s006.xlsx-BR51-mRNAs
Genes (51): ACTN1, ADAMTS6, ALDH4A1, ATP10D, BRWD1, CALD1, CAMSAP3, CDC42SE1, CFL2, CLIP4, COL5A1, DENND5B, EIF5A2, EPB41L5, ERBB4, FAM174B, FOXA1, FRMD6, GLIPR1, GNG12, GPD1L, GRHL2, IGFBP3, IGFBP5, INPP5J, LONRF2, MSN, NAV3, NBEAL2, OLFML2A, OVOL1, PER2, PIK3CD, RASA1, RET, RGL2, SACS, SCHIP1, SEMA3A, SERPINE1, SETD1B, SFXN2, SH2B3, SHTN1, SUPT3H, SVIP, TOX3, TTC39A, UQCC6, VAV3, ZBTB42
